Paper: PMC10905802
Gene lists read by software from the paper's tables and supplementary files (Rummagene). Names were converted to human gene symbols, whatever the organism studied; row order is not kept.

Column: 13046_2024_2987_MOESM2_ESM.xlsx-Table_S1-Gene
Genes (69): BRCA1, RAD51C, CDKN2A, ALK, ROS1, ZNF276, ATR, TP53, RICTOR, FLT3, EGFR, SF3B1, NTRK1, ESR1, ATM, BRCA2, AKT2, POLE, CREBBP, MET, NTRK3, FGFR2, ATRX, CCND3, NOTCH1, SETD2, KRAS, FGFR4, CCNE1, PMS2, BRAF, PTCH1, ERBB3, JAK1, CHEK1, NOTCH2, STAT3, TSC1, PIK3R1, FANCA, TSC2, FANCI, STK11, AKT1, MSH6, FGFR3, RAD51B, NF1, MTOR, PALB2, MSH2, SLX4, SMARCB1, PTEN, MYCL, CSF1R, RET, FGFR1, PIK3CB, PDGFRA, SRC, RNF43, RAC1, PDGFRB, HNF1A, TERT, RB1, NOTCH3, MDM4

Column: 13046_2024_2987_MOESM5_ESM.xlsx-Table_S4-Gene
Genes (96): QRICH2, CDH13, TTLL4, NOX5, HLA-DRB5, ANKDD1B, RASAL2, C22orf42, STXBP5, SIGLEC10, CGN, HRNR, RTL10, AKAP6, DCLK3, VMA22, NOTCH3, CTDSPL, MROH6, UBE2G2, ZNF333, KIAA2012, PPP6R2, PRDX2, MUC20, ZC3H18, SNX21, EIF5, TOGARAM2, NBPF15, KMT2C, SLIT3, TIGD4, THSD4, DROSHA, EVX1, LTBP1, SCN5A, ELMO1, FUT2, GRM6, MIS18BP1, DST, DNTTIP2, ADSS1, STK32C, EP400, EFS, CHRNA1, ADAMTS4, CHMP4A, KLHL27, BCAR1, GPI, MINAR1, STK31, CEP350, TBX5, RHPN1, CAPS, MYO5C, BIRC6, SORL1, CCDC150, MUC4, GPR137, ZDHHC8, MUC6, CABLES2, ALPK1, RNF130, TMEM131L, FHIP1A, MUC3A, NTSR2, CP, BTBD18, SIDT2, CLDN18, HYDIN, CEP72, RIF1, ARID4A, MAN2A2, PIEZO1, ZFPM1, LAMC1, MMUT, SPPL2A, NEDD4, RRH, FBXL6, NR4A1, RPGRIP1, IL17C, RMDN3

Column: 13046_2024_2987_MOESM5_ESM.xlsx-Table_S4-SYMBOL
Genes (96): CHMP4A, EIF5, RASAL2, CEP350, BIRC6, NOTCH3, RMDN3, INF2, EP400, HYDIN, RRH, MUC3A, DNTTIP2, CABLES2, MUC20, BCAR1, SLIT3, NOX5, SCN5A, ZNF333, TBX5, CEP72, STK31, CCDC150, SIGLEC10, SIDT2, RHPN1, IL17C, RTL10, CAPS, LAMC1, ADAMTS4, MINAR1, LTBP1, CTDSPL, HLA-DRB5, ZDHHC8, SNX21, CGN, QRICH2, CP, ZC3H18, DCLK3, PRDX2, SORL1, EFS, MYO5C, ZFPM1, PPP6R2, ANKDD1B, KLHL27, ARID4A, MAN2A2, PIEZO1, DROSHA, ALPK1, SPPL2A, FBXL6, RNF130, TTLL4, TIGD4, DST, KMT2C, MUC6, CDH13, MROH6, NEDD4, THSD4, CHRNA1, GPI, C22orf42, FHIP1A, CLDN18, GPR137, NR4A1, MMUT, MUC4, RIF1, STXBP5, BTBD18, NTSR2, STK32C, FUT2, AKAP6, ELMO1, MIS18BP1, EVX1, UBE2G2, TOGARAM2, TMEM131L, RPGRIP1, VMA22, NBPF15, HRNR, GRM6, KIAA2012
